Paper: PMC3670933
Source: Rummagene, which extracts columns of genes from supplementary tables. Genes are given as human symbols even where the study used another organism, and not in the table's order.

Column: pone.0062361.s003.xls-commen_genes_between_D1_and-Column_ID
Caption: the 24 h or 48 h time points in a statistically significant manner (p<0.04; **Table S2**)  Dox regulated at D1 or D2. (XLS)  Click here for additional data file
Genes (258): ABCC11, ABHD15, ABHD8, ACCS, ACOX2, ADAM9, AGPAT4, AGR2, AGR3, AIP, AK1, AKR1C3, ANGPT1, ANKDD1A, APH1B, APOE, ARHGDIB, ARHGEF6, ASGR1, ASNS, AXIN2, AZGP1, BARD1, BCHE, BHLHE40, BOD1, BRSK1, C1QL4, CA11, CABLES1, CADM4, CAMK1, CAPN5, CCDC126, CCDC24, CCNDBP1, CD19, CD24, CEBPB, CEBPG, CENPT, CKAP2L, CKMT2, CLCNKA, CLDN1, COL6A1, COMTD1, COQ10A, CTSF, CUX1, DHCR24, DHX58, DKC1, DLK2, DLL1, DNAJC12, DUSP5, EFEMP2, EFNB3, EHHADH, ELOVL4, EMP3, ENC1, ENPP4, EPHA4, FBXO32, FEZ1, FIG4, FJX1, FNBP1, FOXO4, FSCN1, FTL, FUCA1, FZD4, GALNT16, GCHFR, GFRA1, GLCE, GLIPR2, GLRX, GNG11, GNG7, GOLT1A, GPER1, GPR162, GPX3, GSDME, GSTA4, GSTT2B, H2AC18, H2AC19, H2AC20, HCFC1R1, HELZ2, HEY2, HLA-A, HLA-DMB, HMGCL, HSD17B11, IER3, IFI27L2, IFIT1, IGFBP5, IL11RA, INHBB, INPP4B, IRF7, IRF9, ISG15, ITGA3, ITM2C, ITPRIPL2, JPH1, JUN, KLF6, KLHDC8B, KLHDC9, KNTC1, KRT23, KYNU, LAGE3, LARP6, LIN28A, LPAR1, LRATD2, LRIG1, LRRC69, LRRN3, MAP3K12, MAP4K1, MATN3, MDP1, MFGE8, MLLT11, MLPH, MLXIPL, MSRB2, MSRB3, MST1, MSX1, MT2A, MTHFD1L, MTHFD2, MTMR11, MVP, MXD4, MYB, MYC, NAT14, NKD2, NLGN2, NOXO1, NRIP1, NUDT9, NUPR1, NUTF2, OLR1, OSGIN1, OXR1, P2RX2, PAK1IP1, PANX2, PARP4, PCP4, PEX19, PFKFB3, PGAM2, PHLDA1, PINK1, PIP, PLA2G10, PLAAT3, PLEKHB1, PPP2R5B, PRAG1, PRIM1, PRLR, PRR7, PRRT3, PRSS8, PSAT1, PTGER4, PUS1, PXK, RAB26, RALGPS1, RCAN1, REEP2, REM2, RIPOR3, RNASEK, RND3, RNF144B, ROBO3, S100P, SACK1D, SALL2, SASH1, SDCBP, SEMA6A, SERPINA3, SERPINA6, SH3BGR, SH3BGRL3, SHISA2, SIRT4, SLC11A2, SLC1A5, SLC22A17, SLC25A36, SLC25A42, SLC3A2, SLC41A1, SLC49A4, SLC7A1, SLC7A5, SLITRK5, SOWAHC, SOX9, SPACA6, SPDEF, ST3GAL1, STEAP1, STUB1, SVBP, TBL1XR1, TGFB3, TGFBI, TMEM44, TNFRSF21, TNNI2, TNNT1, TOR3A, TRIB1, TRIP13, TRPV6, TSPAN31, TTF2, TUBB3, UPK1A, VASH1, VAV3, VGF, VPS37D, VWA5A, WBP1, WDR72, WEE1, WIPI1, YARS1, YPEL3, YPEL5, ZBTB46, ZDHHC8, ZFP36L2, ZNF239, ZNF503

Column: pone.0062361.s003.xls-commen_genes_between_D1_and-SYMBOL
Caption: the 24 h or 48 h time points in a statistically significant manner (p<0.04; **Table S2**)  Dox regulated at D1 or D2. (XLS)  Click here for additional data file
Genes (269): ABCC11, ABHD15, ABHD8, ACCS, ACOX2, ADAM9, AGPAT4, AGR2, AGR3, AIP, AK1, AKR1C3, ANGPT1, ANKDD1A, APH1B, APOE, ARHGDIB, ARHGEF6, ASGR1, ASNS, AXIN2, AZGP1, BARD1, BCHE, BHLHE40, BOD1, BRSK1, C1QL4, CA11, CABLES1, CADM4, CAMK1, CAPN5, CCDC126, CCDC24, CCNDBP1, CD19, CD24, CEBPB, CEBPG, CENPT, CFAP91, CKAP2L, CKMT2, CLCNKA, CLDN1, COL6A1, COMTD1, COQ10A, CTSF, CUX1, CYSRT1, CYSTM1, DDIAS, DHCR24, DHX58, DKC1, DLK2, DLL1, DNAJC12, DUSP5, EFEMP2, EFNB3, EHHADH, ELOVL4, EMP3, ENC1, ENPP4, EPHA4, FBXO32, FEZ1, FIG4, FJX1, FNBP1, FOXO4, FSCN1, FTL, FUCA1, FZD4, GALNT16, GCHFR, GFRA1, GLCE, GLIPR2, GLRX, GNG11, GNG7, GOLT1A, GPER1, GPR162, GPX3, GSDME, GSTA4, GSTT2B, H2AC18, H2AC19, H2AC20, HCFC1R1, HELZ2, HEY2, HILPDA, HLA-A, HLA-DMB, HMGCL, HOGA1, HSD17B11, IER3, IFI27L2, IFIT1, IGFBP5, IL11RA, INHBB, INPP4B, IRF7, IRF9, ISG15, ITGA3, ITM2C, ITPRIPL2, JPH1, JUN, KLF6, KLHDC8B, KLHDC9, KNTC1, KRT23, KYNU, LAGE3, LARP6, LIN28A, LPAR1, LRATD2, LRIG1, LRRC69, LRRN3, MAP3K12, MAP4K1, MATN3, MDP1, MFGE8, MLLT11, MLPH, MLXIPL, MSRB2, MSRB3, MST1, MSX1, MT2A, MTHFD1L, MTHFD2, MTMR11, MVP, MXD4, MYB, MYC, NAT14, NKD2, NLGN2, NOXO1, NRIP1, NUDT9, NUPR1, NUTF2, OLR1, OSGIN1, OXR1, P2RX2, PAK1IP1, PANX2, PARP4, PCP4, PEX19, PFKFB3, PGAM2, PHLDA1, PINK1, PIP, PLA2G10, PLAAT3, PLEKHB1, PLEKHS1, PPP2R5B, PRAG1, PRIM1, PRLR, PRR7, PRRT3, PRSS8, PSAT1, PTGER4, PUS1, PXK, RAB26, RALGPS1, RCAN1, REEP2, REM2, RIPOR3, RNASEK, RND3, RNF144B, ROBO3, S100P, SACK1D, SALL2, SAPCD2, SASH1, SAYSD1, SDCBP, SEMA6A, SERPINA3, SERPINA6, SH3BGR, SH3BGRL3, SHISA2, SIRT4, SLC11A2, SLC1A5, SLC22A17, SLC25A36, SLC25A42, SLC3A2, SLC41A1, SLC49A4, SLC7A1, SLC7A5, SLITRK5, SOWAHC, SOX9, SPACA6, SPDEF, ST3GAL1, STEAP1, STUB1, SVBP, TBL1XR1, TGFB3, TGFBI, TMEM268, TMEM44, TNFRSF21, TNNI2, TNNT1, TOR3A, TRIB1, TRIP13, TRPV6, TSPAN31, TTF2, TUBB3, UPK1A, VASH1, VAV3, VGF, VPS37D, VPS9D1, VWA5A, WBP1, WDR72, WEE1, WIPI1, YARS1, YPEL3, YPEL5, ZBTB46, ZDHHC8, ZFP36L2, ZNF239, ZNF503

Column: pone.0062361.s003.xls-Exclusive_D1-Column_ID
Caption: the 24 h or 48 h time points in a statistically significant manner (p<0.04; **Table S2**)  Dox regulated at D1 or D2. (XLS)  Click here for additional data file
Genes (203): ABCC12, ABHD3, ABTB1, ACOT4, ACTR3, ADHFE1, ADI1, ADM, AEN, ALKBH6, AMD1, ANTXR1, AS3MT, ASCL2, ATAD3A, BAMBI, BCAR3, BEX4, BOP1, CA12, CCDC86, CCNE2, CCNG1, CDC25A, CDC45, CDCA5, CDCA8, CDK19, CDT1, CHMP4C, CITED2, CITED4, CMTM7, CTPS1, CXCL12, DACH1, DBP, DCTPP1, DDX17, DLX5, DNPEP, DTL, E2F2, ECE2, EHF, EMG1, ENPP5, EPAS1, ESR1, EXO1, FAM162A, FBXO5, FHL2, FLII, FLNB, FLNC, GABRG2, GAGE12D, GAGE7, GARIN5A, GART, GINS2, GLT8D2, GNE, GNL3, GRIK4, GRPR, GRWD1, HES1, HJURP, HMGCS2, HNRNPA1, ICAM3, IER5, IFRD2, IGFBP4, IL10RB, IMP4, IMPA1, IRF2BP2, IRX2, JAK1, KCNF1, KCNK2, KRT15, KRT8, LRP8, LRPPRC, LTA4H, MAP6D1, MCEE, MCM2, MCM3, MCM4, MCM5, MCM7, MCOLN3, METTL1, MNAT1, MRPS28, MRTO4, MT1F, MTARC1, MYH9, NIBAN2, NOLC1, NOP16, NPTN, NRG4, NXT1, OGFOD1, OLFM1, PBX1, PGAM5, PGM2, PGR, PIGP, PIGW, PKMYT1, PLAAT4, PLEKHF1, PLK2, PMM2, POLA2, POLE, POLE2, POLQ, POLR1E, POLR2D, PPRC1, PRKAR1B, PRPH, PRRT2, PUM3, PUS7, RAB8B, RABEP1, RAPH1, RBM7, RFC3, RFC4, RNASEL, RPL22L1, RRAGD, RRM2, RRP12, RRP7A, RRS1, SAT2, SCUBE2, SDC1, SECISBP2L, SEMA6C, SERINC2, SERPINB1, SHROOM3, SIPA1, SIRPA, SLC29A1, SLC5A6, SLC9A2, SOX13, SRM, SRPRB, STC1, STC2, STK3, THBS1, THOP1, TMEM106B, TMEM109, TMEM138, TMEM150A, TNNI3, TNS3, TOB1, TOMM40, TP53INP1, TP53TG3, TRIM27, TSKU, TTC33, TYMS, UCK2, UHRF1, UNG, URB2, UTP14A, UTP4, VTCN1, VTI1B, WDR4, WDR76, WSB2, WWC3, XAGE1B, XPO5, ZMYM6, ZMYND19, ZNF226, ZNF358, ZNF608, ZSCAN31

Column: pone.0062361.s003.xls-Exclusive_D2-Column_ID
Caption: the 24 h or 48 h time points in a statistically significant manner (p<0.04; **Table S2**)  Dox regulated at D1 or D2. (XLS)  Click here for additional data file
Genes (596): AARS1, ABRAXAS1, ADA, ADGRL1, ADIPOR1, ADM2, AFF3, AGBL5, AHR, AIRE, AK3, ALCAM, ALDH1L2, ALPP, AMY1C, ANKRD30B, APOD, AQP11, ARHGAP11B, ARHGAP24, ARL16, ARMC7, ARSJ, ASPM, ASXL2, ATF4, ATOSB, ATP2B4, ATP2C2, ATP6V1D, ATP6V1E1, AURKB, AUTS2, B3GALT4, B3GNT4, B4GALT3, BACE2, BAD, BEST1, BLTP3A, BLZF1, BNIPL, BSCL2, BUB1B, CABLES2, CACNB3, CALCOCO1, CALM1, CALR, CAPN9, CAPSL, CARNS1, CARS1, CATSPER2, CAVIN1, CBLN2, CBS, CCBE1, CCDC102A, CCDC106, CCDC125, CCDC127, CCDC28B, CCNA2, CCNB1, CCP110, CCS, CD164, CD164L2, CD44, CD83, CD99L2, CDAN1, CDH15, CDK5, CDKN3, CDV3, CEMIP2, CENPA, CENPF, CENPK, CEP55, CEP95, CERCAM, CERS5, CFAP74, CFB, CHEK1, CHEK2, CHMP2A, CHRNB1, CHST15, CKB, CKMT1A, CKMT1B, CLIC3, CLIC4, CLIC6, CNFN, CNIH2, CNPY4, CNTNAP2, COBLL1, COL5A1, COMT, COX17, COX7B2, CPQ, CPVL, CRCP, CREB1, CREB3L4, CRELD1, CRELD2, CRIPT, CSF2RA, CSTB, CTCFL, CTSD, CTXN1, CYB561A3, CYB561D1, CYB561D2, CYTH1, CYTH2, DAPP1, DARS2, DAZAP2, DBNDD1, DCAF13, DDIT3, DDIT4, DDX51, DECR2, DEFB126, DGAT1, DGKQ, DHDH, DHRS1, DHTKD1, DIPK1B, DMC1, DNAJA1, DNAJC4, DNM1, DOK4, DOLK, DPP3, DPP7, DTWD2, DUSP19, DYNLRB1, ECT2, EGFL7, EID2B, EIF2AK4, EIF3A, EIF3CL, EIF4EBP1, EIF5, ELAPOR1, ELMO3, ELOVL5, EME1, ENDOG, ENTPD8, EPRS1, ERAP2, ERGIC3, ESRP1, EVI5L, EVL, EXOSC8, F8A1, FAABTP, FAM131A, FAM89B, FBP1, FBXO2, FCGRT, FGFRL1, FIS1, FKBP14, FMC1, FNDC5, FOLR1, FOXC1, FSTL3, FXYD6, FZD2, FZD9, GABARAPL2, GALC, GDF15, GGA2, GGCT, GHR, GLUD1, GNAI2, GNG10, GNG13, GOT1, GPC4, GPR137, GPSM2, GPT2, GRB14, GRN, GRPEL2, GSTM2, GSTM3, GSTT2, GTF2H5, H2AC6, H2BC21, H2BC5, H3C10, H4C14, H4C3, H4C8, HACD4, HAGHL, HAUS2, HEATR1, HIF1AN, HLA-DOB, HLA-DPA1, HLA-DRB1, HLA-E, HMGB2, HNRNPA2B1, HNRNPH3, HOXB2, HSD17B10, HSD17B7, HSPA1B, HSPA9, HYAL1, IARS1, IBTK, IFI27, IFI35, IFI44, IFI6, IFITM1, IFITM2, IFITM3, IFRD1, IGFBP6, IL10, IL17RD, INHBE, INPPL1, IRF3, IRX3, ITGA2, JOSD2, KBTBD11, KCNH6, KIF11, KLC3, KPNA2, LANCL2, LARS1, LCN2, LDOC1, LETMD1, LGALS3BP, LHX2, LIAS, LILRB1, LMCD1, LMO4, LMOD3, LONP1, LPAR2, LRFN3, LRRFIP1, LTBP2, LY6E, LYPLA2, LYRM7, MAGED1, MAGT1, MAK16, MAP3K1, MAP4K2, MAPK3, MARCKSL1, MATCAP2, MCM8, MED1, MED16, METRN, METTL21A, MFAP2, MGP, MIGA1, MKX, MOSPD3, MPP1, MRPL28, MSRB1, MSX2, MTFR1, MTIF2, MX1, MYBL1, MYL6B, MYL9, MYPOP, MZF1, N4BP2, NAA38, NARS1, NBPF8, NCAPD2, NCAPG, NDC1, NDE1, NDRG3, NDUFA3, NEK2, NEURL1B, NFIB, NGEF, NIBAN1, NLRP8, NMB, NMD3, NME3, NME4, NMU, NOC3L, NOL3, NOP56, NOP58, NOTCH3, NPW, NR1H2, NRGN, NRSN2, NT5C2, NT5DC2, NTAN1, NUBPL, NYNRIN, OAS1, OAS3, ODAD3, ODAM, OIP5, OLFML2A, ORAI3, ORMDL3, PAF1, PAGE4, PALM, PAPSS2, PBXIP1, PCDHB2, PCED1B, PCK2, PCOLCE, PDE4C, PDE8B, PEA15, PEPD, PER2, PFAS, PFKFB4, PGGHG, PGM1, PGRMC2, PHGDH, PHPT1, PHTF1, PIF1, PIGZ, PIM2, PIP4K2B, PIP4K2C, PITPNM1, PKIA, PLA2G4F, PLPP1, PLPPR2, PMEL, PNPLA6, PNPT1, POC1A, POC1B, POFUT1, POLD4, POLR2L, POMGNT1, PPA2, PPDPF, PPIC, PPM1M, PPP4R4, PRAF2, PRAME, PRMT3, PRR11, PRRX2, PRSS16, PSEN2, PSMB10, PSMD10, PSMD12, PSME1, PSPH, PTGDS, PTGER3, PTGES, PTGES3, PTOV1, PTS, PYCR1, PYGL, QRFPR, RAB18, RAB1B, RAB5B, RABAC1, RAD21, RBM14, RBMX, RBPMS2, RERG, RGL2, RGS11, RGS19, RHBDD2, RHBDL2, RHOG, RIC8A, RING1, RIT1, RMND1, RNASEH1, RND2, RPL14, RRAS, RTN2, RUMY4, S100A13, S100A4, S100A9, SAMD9, SAP130, SAP30, SAT1, SBDS, SCAMP5, SCO2, SELENBP1, SEMA3C, SEMA3E, SEMA4F, SERTAD4, SGCE, SGK1, SH3RF2, SHCBP1, SHMT2, SHROOM4, SIGIRR, SINHCAF, SIPA1L2, SIX5, SLC25A1, SLC25A22, SLC25A4, SLC25A51, SLC26A6, SLC29A4, SLC33A2, SLC35B2, SLC38A1, SLC38A2, SLC44A4, SLC45A3, SLC4A2, SLC50A1, SLC7A10, SLC8A2, SMARCD3, SMC4, SMN1, SNAP47, SNAPC3, SNRNP35, SNTB1, SPAG4, SPRED2, SPRY2, ST14, ST6GAL1, ST6GALNAC4, ST6GALNAC6, STAT1, STAT2, STIL, STX8, SULF1, SULF2, SUSD2, SVOPL, SYCP2, TAF10, TARS1, TCAF1, TCEA1, TCTA, TDP1, TDRD1, TIMP1, TIMP2, TLCD1, TM7SF2, TMC4, TMC6, TMEM106A, TMEM115, TMEM120A, TMEM17, TMEM179B, TMEM219, TMEM51, TMEM98, TNNC1, TOMM70, TOP2A, TOP3A, TOPBP1, TP53I13, TP53I3, TP53INP2, TP63, TPST1, TPX2, TRIB3, TRNP1, TSPAN3, TSPAN33, UBA7, UBE2C, UBE2L6, UBTD1, UBXN2A, UBXN6, ULK3, UNC119, UPK2, UQCRFS1, USP49, VANGL2, VCP, WARS1, WDR73, WDR75, WFS1, WNT3A, XAGE1A, XPNPEP3, XPOT, XRCC2, XTBD1, YBX3, YPEL4, ZC2HC1A, ZDHHC12, ZFP36L1, ZNF14, ZNF165, ZNF217, ZNF223, ZNF26, ZNF281, ZNF385A, ZNF394, ZNF428, ZNF430, ZNF462, ZNF483, ZNF486, ZNF549, ZNF558, ZNF562, ZNF652, ZNF682, ZNF69, ZNF738, ZSWIM8

Column: pone.0062361.s004.xls-Sheet1-Name
Caption: (p<1.3E−02; Table 1). In particular, the most PIP-responsive genes encoding nuclear proteins (Tables 2, **S3**)  Day 1 1.5 fold repressed 293 genes. (XLS)  Click here for additional data file
Genes (251): ABCC11, ABCC12, ACOT4, ACOX2, ADM, AEN, AGR2, AGR3, AMD1, ANGPT1, ARHGDIB, ARHGEF6, ASCL2, ASNS, ATAD3A, AZGP1, BAMBI, BARD1, BCAR3, BHLHE40, BOD1, BOP1, CA12, CABLES1, CCDC86, CCNE2, CD24, CDC25A, CDC45, CDCA5, CDCA8, CDT1, CEBPB, CEBPG, CITED2, CITED4, CKAP2L, CLDN1, CMTM7, COMTD1, CTPS1, CXCL12, DCTPP1, DHCR24, DKC1, DLL1, DLX5, DNPEP, DTL, DUSP5, E2F2, ECE2, EHF, EMG1, ENC1, EPAS1, EPHA4, ESR1, EXO1, FBXO32, FBXO5, FHL2, FJX1, FLII, FLNB, FZD4, GART, GFRA1, GINS2, GNG11, GNL3, GRIK4, GRPR, GRWD1, HES1, HEY2, HJURP, HMGCS2, HNRNPA1, ICAM3, IER3, IER5, IFRD2, IGFBP4, IGFBP5, IMP4, INHBB, INPP4B, IRF2BP2, IRX2, ITPRIPL2, JAK1, JPH1, JUN, KCNF1, KCNK2, KLF6, KNTC1, KRT15, KRT23, KRT8, KYNU, LIN28A, LPAR1, LRATD2, LRIG1, LRP8, LRPPRC, LRRN3, MAP6D1, MATN3, MCEE, MCM2, MCM3, MCM4, MCM5, MCM7, METTL1, MLPH, MRTO4, MT2A, MTARC1, MTHFD1L, MTHFD2, MYB, MYC, MYH9, NIBAN2, NOLC1, NOP16, NRIP1, NUPR1, NXT1, OGFOD1, OLFM1, OLR1, OSGIN1, PAK1IP1, PBX1, PCP4, PFKFB3, PGAM5, PGM2, PGR, PHLDA1, PIGW, PIP, PKMYT1, PLAAT3, PLAAT4, PLEKHF1, PLK2, PMM2, POLA2, POLE, POLE2, POLQ, POLR1E, POLR2D, PPRC1, PRAG1, PRIM1, PRKAR1B, PRLR, PSAT1, PTGER4, PUM3, PUS1, PUS7, PXK, RABEP1, RCAN1, RFC3, RFC4, RIPOR3, RND3, RNF144B, RPL22L1, RRM2, RRP12, RRP7A, RRS1, S100P, SACK1D, SASH1, SCUBE2, SDC1, SEMA6A, SERINC2, SERPINA3, SERPINA6, SHISA2, SHROOM3, SIPA1, SLC11A2, SLC1A5, SLC29A1, SLC3A2, SLC5A6, SLC7A1, SLC7A5, SLC9A2, SOWAHC, SOX13, SOX9, SPDEF, SRM, SRPRB, ST3GAL1, STC1, STC2, STEAP1, TBL1XR1, TGFB3, THBS1, THOP1, TMEM109, TMEM138, TNFRSF21, TNNI2, TNS3, TOB1, TOMM40, TOR3A, TRIB1, TRIM27, TRIP13, TRPV6, TSKU, TTF2, TYMS, UCK2, UHRF1, UNG, URB2, UTP14A, UTP4, VAV3, VGF, VTCN1, WDR4, WDR76, WEE1, WIPI1, WWC3, XPO5, YARS1, ZFP36L2, ZMYND19, ZNF239, ZNF503
